Paper: PMC10844361
Source: Rummagene, which extracts columns of genes from supplementary tables. Genes are given as human symbols even where the study used another organism, and not in the table's order.

Column: 18_2024_Article_5135.nxml-Table_2-Target_protein
Genes (17): APC, AQP4, CANX, CD44, CD63, CD81, EEA1, FOXA2, GFAP, MAP2, NANOG, POU5F1, SLC1A3, SOX9, TGOLN2, TH, VCL
